Gene lists read by software from the paper's tables and supplementary files (Rummagene). Names were converted to human gene symbols, whatever the organism studied; row order is not kept.

Genes (53): DZIP3, TPM1, BMPR2, CRADD, MT1X, SCD5, TMEM50B, CNN3, FCRL2, EPB41, LAT2, SESN3, IFI44, MARCHF1, SNX10, SLC30A1, SLC2A4RG, ABCG1, CREBRF, CD2AP, ZSCAN26, SWAP70, DNM1, ZNF438, EPCAM, ACTA1, TENT5A, EFEMP1, CNTNAP2, MT1H, LRTOMT, VPS36, ZDHHC19, GATAD2B, TCF12, P2RY14, GLRA3, DRC11, CILK1, CCR7, KCTD12, NFE2L3, TFEC, WNT10B, MT1G, NUMB, MBNL1, ZBTB7B, MXD1, ST8SIA4, PEG10, LMO4, MRE11
Column: oncotarget-05-726-s001.xls-DEG_genes-ACADESINE
Caption: of genes, being 481 genes up-regulated and 512 genes down-regulated (Figure 4A and Supplemental **Table 1**)

Genes (65): TP53INP1, AICDA, CPM, LIAS, SORBS1, MT1G, CA3, SFSWAP, TRIM2, BMAL1, PHF14, KCTD21, ZMIZ1, DDX54, HSPH1, CEBPA, HSPA6, SLC30A1, ANXA2R, NPPA, PROSER2, WDFY1, GCNT1, GCSAM, COL1A1, PAG1, KLF11, FAM177B, GDPD5, PEG10, RAG1, PSD3, TATDN3, CBFA2T2, ADGRA2, ZFP69B, NDFIP2, RAB11FIP1, EGR1, CDKN1C, MT1X, DNAJB1, LRRC32, DEDD2, RAB11FIP3, ANKRD44, SRSF5, QTMAN, THAP2, CDC14B, SRP19, MTCL1, BMPR2, RASGEF1A, TNFRSF10D, CCDC146, LAT2, PCYT1A, TFEC, COX6A1, PILRA, GCHFR, ZNF709, NEURL1B, SYNGR3
Column: oncotarget-05-726-s001.xls-DEG_genes-RITUXIMAB
Caption: of genes, being 481 genes up-regulated and 512 genes down-regulated (Figure 4A and Supplemental **Table 1**)

Genes (884): MT1E, OXR1, TRIM23, SLC30A1, ZNF552, PPP2R3B, GRHL1, RPS15, SLC17A9, VCL, MARCHF2, SMPD4, TJP2, NUDT11, ZNF790, SLA2, TOR2A, CSTB, NUCB2, KCTD15, MYLIP, TMEM97, SLC25A23, ACKR3, TUBB6, RGCC, NRBP1, CD3G, CACNA1A, UHRF1, HNRNPDL, UBN2, PRPF40A, CSRP1, DMXL1, RIMS3, MORC4, PLEKHM2, TOX3, IFI6, DBN1, TLR8, MAP2K5, GPNMB, STXBP6, SRPX, CCNJ, NBL1, SIK1, THADA, CCR7, CD44, KIF26B, PDGFA, EPSTI1, HPS4, HERC5, LGALS3BP, PPM1H, NSMF, PSMC2, STK25, DYNC1H1, TRMT61A, FBXO6, TNFSF10, ATP6V1E2, C3orf52, RNASEL, CLEC4A, TRPC6, PEX3, RTP4, RHOF, HERC6, CHI3L2, FMNL2, CORO1B, PPP1R12A, ZNF709, VWCE, GNG4, ANXA5, CADM1, CD84, KLF12, RNF175, ACVR2A, EEF1A2, BIK, ABCB4, SAMSN1, LY96, KLHL5, STAP1, SRPRA, RWDD2A, TMBIM1, SECISBP2, CCDC24, CSNK1E, VWA5A, NUDT2, NBR1, KLF11, AJAP1, MT1H, DNAJA3, H2AC7, BIRC3, ZNF607, PAGR1, NEIL1, NUP210, ZNF185, CCDC93, NSG1, RBM5, GPR183, MACROD2, SESN3, KLHDC7B, DNMT3B, STAT1, PADI4, NEDD9, ZNF44, IRS1, DDX60, TCF12, ENOSF1, CD99, TRIM72, FHL1, SATB2, JADE2, PDZD2, CRELD1, REPS2, PHC3, IL2RA, ADAM19, HSBP1L1, PAIP2B, RIPK4, PUS7L, CYBB, ADAP2, CYB5D2, STAC3, TERT, GNPDA2, HNRNPH2, GPER1, CMPK2, PRKAA1, BEST3, BCAS4, THNSL1, PEG10, BTBD3, MTSS1, SYNJ2BP, CDC50A, FBXL16, TMEM14A, DNAJC11, CAMTA1, RCAN2, CKM, NT5DC2, ADAM32, SPRED2, SOX4, KIZ, SLC30A6, XAF1, MRE11, FAHD2B, RCOR2, TRAPPC13, BET1, KLF9, RNF145, PABPN1, SPARCL1, NEURL1B, STK32C, PILRB, EPC2, GIT2, MDM4, PFKFB2, TPM1, HLCS, ZCCHC2, SCN1B, RAB15, TOX2, RUNX1T1, OR4C16, NLRC3, RBMS1, RNF135, RPRML, COX6A1, IGF2BP1, DIAPH2, AOPEP, SMAD3, DEPP1, RBM6, SOWAHD, KIF21A, PKP4, HSD17B12, MRPS5, BIN1, DEGS2, RND1, ZNF69, ACTA1, BMPR2, ZC4H2, RASGEF1A, MEX3B, LARGE1, RABEP1, CLASP1, ARHGAP23, PLEK, HMGXB4, CDHR3, TIGD2, RFC3, ELL2, ZFP82, EPS8L2, SCRN1, CFLAR, TOR1AIP1, POLD4, POLQ, CD46, WIF1, EPB41L5, SLC7A3, LRIT2, LTB, IFIT1, H1-0, PLEKHF2, H2AC20, NTF3, ITGAL, HLA-F, ERICH1, GYPC, PLSCR1, CFAP263, PSMB8, MT1G, CA3, GAB1, PCED1B, TMT1B, RHEBL1, MTCL1, RCAN3, KANK2, MAP9, FAS, TLCD4, VDR, CCR6, GOLGA4, BANP, ZNF335, SORT1, MAGEA4, RNASE6, OAS2, LMO4, TUBB2B, TUBB3, SPP1, ST3GAL6, ZDHHC8, ARHGAP25, MLXIP, CTSH, TNFRSF13B, MMP14, LOC730098, REEP2, DNAJB4, ITGB1, CXorf38, FAM193B, DMD, ITCH, ZNF439, UBE3A, PELI2, TTC39B, TCEA1, SETD9, KCNC2, GSTZ1, MBTD1, PHLDB2, BCAR3, ARRDC3, RAB11FIP4, ZDHHC2, PRTG, FUBP1, AMPD1, RAG2, APOBEC3F, MEIG1, HIPK2, RAB18, PABPC1L, RTN4, LILRA4, NEMP2, GNA13, FRMD3, GABRB2, TTN, ARMC8, PCBP2, CDC42SE2, CDC25A, ANKRD50, EXD2, DUSP23, SYNGR3, LTB4R, YES1, RFTN1, SPMIP7, FBXL22, ADM, IMP4, ADD2, LMCD1, TPM2, ESR2, HOXB7, HIF1A, P2RY14, KIAA0040, SYNE2, GOLM1, STAR, STARD9, CLK4, SRSF5, TMEM50B, PRR18, MLLT11, ZNF879, ARGLU1, SYNGR2, SLC16A4, SKIL, SLFN5, TRAF3IP3, COBLL1, NEXN, NFIX, HGF, TMEM87B, ACSM3, PCID2, C1orf56, U2AF1L4, RABGAP1L, GLRA3, EPCAM, ST8SIA4, IL10RA, RBM47, PRDM2, APOC2, DENND2A, KLHDC9, TRO, IDS, ZSCAN18, OAS1, CPNE2, RBFOX2, MX2, AGA, PDLIM7, SNX30, KCTD18, MT2A, ZNF232, LUC7L3, HS2ST1, TRIM2, HNRNPM, ATXN2, FAM177B, LDLRAD4, EMB, LDAF1, GAREM1, CCDC50, CYSLTR1, ZNF24, ZMYND8, IFI44, TMPRSS15, AMPD3, SIK2, TAB2, TRA2A, THEMIS2, ZNF573, HOXA1, PARN, PLBD1, ATP1B1, ZNF101, GAL3ST4, C11orf71, CTSS, ARHGEF7, CYRIB, ATF2, TUBA8, FEM1B, SP110, MYL11, BHLHE41, HBEGF, MT1F, BEX3, ERMN, PTH2R, PCYT1A, MBNL1, SLC25A32, FPGT, EIF4A1, ERCC4, TRAF3IP2, MXD1, HSPA1A, CD40, GAMT, RWDD3, CCL22, RRM2, IFI44L, KLF10, ARAP2, MYO5C, SPTLC1, ICA1, CD86, SKAP2, TFDP2, MR1, RGL1, COTL1, FOXN4, COL3A1, MORC3, TBC1D9, ALDH3A2, VASH1, PHF20L1, EGR1, WDR86, NRG4, LIPA, RDM1, PARP14, RIPOR2, SORBS1, GJC1, DIRAS1, OCA2, BRWD1, LUC7L, SAMD9L, SAMTOR, ZNF331, SIRT5, PDSS2, TXNRD3, CCR2, ATP6V0A1, AK3, SYTL3, SIRPA, NUDCD3, TRIO, PPM1E, TSC1, CHST15, IKZF3, TRIM5, ANK1, BCL2A1, CCDC150, ANKRD44, PRKACB, MAF, P4HB, CYB561, NDRG1, SLC50A1, CYB561A3, DDI2, RILPL2, IL7R, FANCA, DNAJC12, H1-2, WIPF1, MEI1, SHISA3, ZNF823, ZNF177, E2F7, MS4A7, ZNF280D, NFATC1, CDC25B, MT1X, GLRX, GRAMD4, CYB5R2, NCF2, IRX5, RAPGEF2, ZNF226, PCBD1, TMEFF1, MAP1B, RNF141, AIFM2, DLG3, MYOZ1, GNA12, FMNL1, TMPRSS3, TP63, KLF7, THEM4, AGMAT, CDKN1C, ZMYM5, EVA1B, ZNF557, LHPP, SUGP2, PLXNB1, BBX, KYNU, SCAP, RNMT, LDB3, ETS2, PARD3, DUSP26, ZEB2, USP27X, EVI2A, SLC66A3, FYTTD1, TEF, CD5, PILRA, NSD2, CEBPA, AGPAT3, SPRY1, ADARB1, CXCR5, BRPF1, JAM2, MYF6, MEF2C, RBM8A, PLPP1, CEP104, IL13RA1, CDCA4, JAML, ADAMTS6, JDP2, NPPA, IFIT5, TLR7, PPIA, SNAPC1, MARCHF1, ARPP21, GKAP1, TNNI2, USP44, ZNF804A, TRMT13, ELAPOR1, DNM1, TMEM254, BANK1, COL18A1, MAST4, PRELID3A, SSBP2, KCNN3, PDLIM5, VRK2, GNG7, MOCS2, H2AC15, LGALS9, CAMKV, SCN3A, SF1, NINL, TNFSF4, KREMEN1, EFEMP1, LIMA1, PAFAH2, EZH2, LAX1, NCAPH2, IKZF2, MEX3D, LTBP1, CORO1C, RSAD2, MPST, HABP4, UBL3, APCDD1, TLR2, PSD3, SSH2, B4GALT6, NFIA, STK17A, RIMBP2, GPR65, ZNF558, CDYL, GABPA, UBA5, TRIM22, SEPTIN11, SYTL2, TENT5A, WDR33, ST6GAL1, CASP4, DRC11, IFI35, HEATR5A, KLHL23, PPM1K, TCEAL9, TLE4, CLPTM1, WNT10A, NKTR, DMRT2, ATP6V1B2, ZNRF1, SNX10, LTBP3, ENPP2, SURF4, C5orf34, HNRNPR, REL, APOBEC2, PAPLN, SCLT1, H2BC15, LMO7, PTPRE, VNN1, PLIN2, IDNK, HNRNPA2B1, ADA, IGF1R, LRP1, SEMA4C, FLT1, PCDH9, SPAG1, QTMAN, CRAMP1, RAG1, BMPR1A, TATDN3, RCBTB2, EAF2, RTEL1, MMP19, NRN1, SNRPN, SUSD3, TRIM36, TENT5C, CALHM6, BCL6, SLCO3A1, JCHAIN, PARP9, FNBP1, CDKL3, IFI27, ZDHHC3, TCAP, ADGRA2, RHOBTB3, SP140, SPG7, NT5DC1, CCDC146, TNFRSF10A, BBOX1, TPM3, LRRC34, H1-10, SUMO3, NCOA3, PIGY, TAP2, CAPSL, SH2D3A, ISG15, WWC3, TRPS1, CDKL1, SPRR2E, ASCC3, STMN3, PTPN7, PCGF3, UCHL5, MBD4, GPR146, PTPN18, RHBDD3, SFRP5, HSPA4, GLB1L2, GNG11, IFIT2, FSTL5, HNRNPD, SLC4A7, CMTM7, PIF1, PRRX1, ICE2, PYGB, FGF9, RNF213, TRIB2, PGBD1, ZNF276, ZNF91, ZNF681, RPL22L1, STX17, FCRL3, EVL, CEP63, SAV1, CTSF, GAS7, TNNT3, MME, ENTPD1, SH3BP5L, DCAF12, SWAP70, EPM2AIP1, CASP1, CD9, CAT, LHFPL2, FAM3B, IGFBP5, APOBEC3G, RAD54L2, OLFML2A, SP100, ZNF440, HSH2D, DPEP1, HOXA10, MEX3A, TNNC2, CARD16, OASL, CHD2, VAV3, VGF, NFE2L3, ZNF345, PHTF2, AASS, CD82, TSPO, ZNF84, CD83, SSPN, TFEC, RRAGD, FBXO2, PPP2R5C, MED24, H4C8, IL5RA, AP1S3, STS, AIM2, KLLN, PROSER2, QPRT, CNTNAP2, ROBO2, ADPRH, COCH, RBFOX1, ZNF438, RPS27A, AFAP1, ADPRHL1, MYO1E, DIP2C, TXNIP, PLEKHG4, TPK1, RRAS2, SOX11, CHST11, GPC2, RHEX, RNF212, MKI67, TSEN2, TLR10, ZNF555, SEL1L3, CALR, IFIT3, RTKN2, SIAH1, RPL37, ELAVL1, FXYD5, ALG2, DHX58, KCNJ11, DIDO1, ADGRG1, RAB8B, NUMB, ABCA6, PPP6R3, ARRDC4, PDS5B, TIPE2, AMOTL1, SNAP23, WDR1, ACVR2B
Column: oncotarget-05-726-s001.xls-DEG_genes-ACADESINE_RITUXIMAB
Caption: of genes, being 481 genes up-regulated and 512 genes down-regulated (Figure 4A and Supplemental **Table 1**)

Paper: PMC3996675
